Paper: PMC12334768
Source: Rummagene, which extracts columns of genes from supplementary tables. Genes are given as human symbols even where the study used another organism, and not in the table's order.

Column: 41598_2025_14767_MOESM2_ESM.xlsx-Table_S2-Unnamed_8
Genes (8): KDM6A SYNPR MAGI1 DGKK DIPK2B SHROOM4 PTPRG PRICKLE2

Column: 41598_2025_14767_MOESM2_ESM.xlsx-Table_S6-Unnamed_7
Genes (30): ANKS1B TM7SF3 GOLIM4 LARGE1 EID3 UTP20 ANO4 SCYL2 NT5DC3 APAF1 SPIC TDG MANSC4 STAB2 PPFIBP1 PAH NR1H4 SLC17A8 SSPN GLT8D2 SI KLHL42 IGF1 TXNRD1 MRPS35 IRAG2 BMAL2 SERPINI2 STK38L ITPR2

Column: 41598_2025_14767_MOESM2_ESM.xlsx-Table_S7-Unnamed_7
Genes (11): GABPA GRIK1 MAP3K7CL TIAM1 CLDN8 HEMK2 RWDD2B SCAF4 LTN1 BACH1 APP

Column: 41598_2025_14767_MOESM2_ESM.xlsx-Table_S9-Unnamed_7
Genes (125): HIPK2 DGKI TRPS1 TSPAN33 GULP1 ELF5 WDR33 TMTC1 TM7SF3 NMS BUB1 SND1 BCL2L11 ATXN7L3B MYO7B SRP54 IGFBP7 RASSF8 TMCO5A IMPDH1 ABTB2 CSMD3 KRR1 TECRL FAR2 ALMS1 SAP130 TMPRSS11A PTPRZ1 NMU ACOXL MEIS2 OSBPL8 CADPS2 COL3A1 ANK3 MFAP3L SLC1A2 MKRN1 STK38L CAPS2 E2F7 CSMD2 IRF5 SH3RF1 TRHR HIBCH MFSD6 PARP12 MANSC4 RBM28 CHP1 NAB1 TPD52 COL5A2 EXOC6B TMEM178B MRPS35 GLIPR1L1 LGR5 CSRP2 PKHD1L1 DENND2A EXD1 EXOC1 BRMS1L PDHX CRACD CCDC91 SNX6 HK2 ADGRL3 TNPO3 HS6ST1 KLHL42 INO80 EPHA5 TBXAS1 OVCH1 FSIP1 EIF5B LMO2 TFPI MITD1 BHLHE41 GRM8 MMADHC CEP135 UGGT1 POT1 MAP3K2 ITPR2 TRPM8 MKLN1 SMAD4 UBA6 KDM7A KCNC2 PPFIBP1 GNRHR FGFR1OP2 SRD5A3 LIPT1 NAV3 IWS1 TMPRSS11F BMAL2 MGAT4A ERGIC2 PRORP PHLDA1 AFF3 TRHDE RTF1 EIF2AK4 CNTNAP2 APIP ZDHHC17 NUDCD1 POLR2D UNC50 GALNTL6 AHCYL2 IPO8 SLC37A3

Column: 41598_2025_14767_MOESM2_ESM.xlsx-Table_S10-Unnamed_6
Genes (6): SSH2 LMNTD1 ABR DACH1 BCAT1 GOSR1
